Paper: PMC10879682
Source: Rummagene, which extracts columns of genes from supplementary tables. Genes are given as human symbols even where the study used another organism, and not in the table's order.

Column: mmc1.pdf-6-Gene
Genes (19): ALDH1A1 SOX2 MYC GAPDH TET1 CD44 NANOG SYP KIT CTNNB1 ENO2 SOX9 TCF7L2 POU5F1 ABCG2 AURKA CHGA CD24 AXIN2

Column: mmc2.xlsx-KIT_immunoprecipitation-Ensembl_Gene_ID
Genes (475): RRBP1 TGM5 IDH2 PCMT1 S100A7 C1QBP TUFM H1-5 HSPA9 MAP1B CST6 KRT85 HADHB ALDOA KRT17 ANXA7 LRRFIP2 ATXN2L NACA S100A16 SRSF1 DNAJC16 IGF2BP3 UPF1 AHCY ASAH1 LMO7 SLC25A3 NONO HIC2 RPS3 RPS10 MYO6 EIF6 DDX17 PABPC1 TAF4 GRN LTF HSPD1 AHNAK MAP4 LORICRIN EIF4A3 CCT2 PSMB6 RPL36 PDIA3 PCM1 ARHGEF40 ALOX12B PHB1 ACTR3B FMR1 RPL8 NCCRP1 PABPC4 CALD1 ECM1 GPBP1L1 NARS1 HAL HSP90AA1 CAT PNP HNRNPC XPNPEP3 SVIL CPNE3 RPL21 APOD CLTA PPIB RPL4 NPM1 RPS19 DNAJA2 G3BP1 WWP2 TUBB4B MCCC2 ETFB EIF5AL1 ATP5PB SKA2 GBA1 TALDO1 PHGDH GDPD3 PSMB1 TPI1 PSMA1 PPP1CB TMPO SRRM1 SDR9C7 RPS3A RPL9 PLBD1 SERPINB6 CDC37 RPL10A EMD SFN KPRP SLC25A11 LARP1 RPS15 POF1B VGF PRDX1 ACTA1 HNRNPU ANXA1 BLMH CDA EEF1G MRPL11 MYH14 KRT8 EEF1A1 G3BP2 ATP5F1B DSC3 SUPT16H PYGB ANLN PSMA7 KRT16 SERPINB7 GGH NPEPPS GGCT RPS6 SET UQCRC2 ACTB TUBB3 CAPZA2 DMKN SRSF6 RNASE7 KRT3 DCXR PIP ARGFX PRB3 CHD3 PTBP1 PGAM5 RPS16 FLNB A2ML1 LACRT RPL14 LYZ GAPDH RPL35A ADAR PPIA CTNNA1 RAN RPS2 EIF4G1 RPL13A KRT6B ILF2 SCGB1D2 GNA14 EWSR1 RPS27 ACTG1 HARS1 RPS26 CFL1 MYL12B C1orf35 EPRS1 PSMA4 BPIFA1 PRDX2 RPL35 ZBTB10 KRT5 RACK1 NUCB2 ACTR2 CAPN1 VTN ATAD3B BLTP2 TCP1 PCBP2 DSG1 RPS15A ALB RPL13 MYH9 RPSA CTNND1 KRT6A HSPB1 LMNA VCL YWHAQ HSPE1 IMPA2 H2BC18 MDH2 ASPRV1 DLAT KRT80 FABP5 RPL37A KRT84 PGAM1 CSTA RPL27 UQCRC1 DDX5 ACSL1 CSTB PKM IGLL5 CTSD ALOXE3 SRSF8 ATAD3A ARF3 RPL36A SNRPD3 FASN PHB2 H1-0 PSMA6 KRT71 S100A6 DBT SLC25A5 CAPZA1 DSP FLG2 RPL12 RPS4X KHDRBS1 TGM3 H2BC21 PIKFYVE PGK1 H3-7 CPA4 XRCC6 EIF2S2 RPS14 SERPINB12 RPS12 MYL6B RPS23 H2AC20 KPLCE RPA1 YBX1 NUCLEOLIN PURB RPS7 KLK11 CLTC AP2B1 RPL18 ARPC2 RPL18A FXR2 HNRNPK ALDH3A2 IMPDH2 EEF2 ATP5F1A RBM14 LMNB1 RPL29 UGDH BPIFB1 LCN1 EIF4E S100A14 HSPA8 RPL23 ATP5PO RPL22 CASP14 JUP LIMCH1 GNAI2 C9 MYO18A STAU1 KIT DDX6 HSD17B4 KRT1 ADD1 LSM4 GSS DDX3X RTCB NDUFB5 TPM3 IDH1 ANXA2 UBA52 ENO1 RPL19 HSP90B1 MYO1D ATXN2 NAP1L1 RBL2 DHX9 RPS5 TXN S100A8 KRT72 ARG1 CS PRPF19 VDAC2 RPL17 KRT78 PSMA3 RPN1 DPM1 KRT10 PAWR ISCU RPL11 HSP90AB1 ELAVL1 KRT4 NSUN2 KRT18 RPL7 FXR1 KRT14 DHX15 HNRNPM SLC25A6 NUDT5 LRRC59 PRKDC RPL6 HNRNPA1 SERBP1 ERLIN2 RAB10 RPL30 SNRPD2 KRT77 HNRNPD KRT28 AP2M1 DHX30 PARK7 RPS13 AZGP1 DDX1 HRNR RBBP4 RPL3 PCBP1 TMSB4X RPL24 KRT86 HP1BP3 RPL22L1 SYNCRIP MATR3 TMOD3 YWHAZ ANKRA2 KRT13 FLG JCHAIN KRT34 DCD MYH10 EPPK1 PFN1 SMTN KRT19 TRIM28 CTSA SFPQ GNB1 TPM4 LDHB HNRNPA0 RBMX SBSN AP2A1 GPNMB RPL26 HBB RPLP0 CKB RPL15 HADHA RPL38 H1-2 KRT9 MYL6 PSMA5 HNRNPA2B1 KRT2 ALAD RPS20 FARSA PPP1R12A GSDMA SRSF9 KRT27 RPS8 SYPL1 GNAS H1-4 EIF4A1 TUBA1A PSMB5 SERPINA12 MUC7 TRIM4 CAPRIN1 PTMA RPL34 H1-10 NUFIP2 SRP14 RPL23A CAPZB RPL28 RPLP2 S100A9 FLOT2 ETFA EIF4H LSM12 SRSF7 CLU SERPINB3 DLST HSPA5 RPS28 PKP1 ILF3 H2AZ2 RPS11 HSPA2 GOT2 SHMT2 PARP1 DSC1 USP10 RPS24 DDX21 CTNNB1 STRN TPM1 CCT3 ATP5F1C SNRPB CLTB RPL27A RPL31 HNRNPF HMGB2 NME1

Column: mmc2.xlsx-KIT_immunoprecipitation-Gene_Symbol
Genes (500): RPS25 SRSF1 NUDT5 S100A7 MAP1B RACK1 PURB PSMA3 PRDX2 GNA14 RPL35A HNRNPM RPL15 IDH2 NSUN2 LRRC59 MYH10 FXR1 RPL21 RPL12 ALOXE3 EMD KIT ACTB GOT2 HADHA NUFIP2 EWSR1 KPRP PHGDH PKP1 GGH RBL2 SERPINB12 DHX15 UPF1 KRT4 ALYREF MCCC2 C9 HADHB CDSN EIF4H EIF4G1 SNRPD3 HSPA1B CDC37 HARS1 CS BLMH MUC7 RPL30 ISCU RPSA ACTR3B FXR2 SLC25A6 ACTA1 RPL13A PPIB ILF2 SET CHD3 APOD CSTB NAP1L1 RPS4X DSC3 LSM4 LRRFIP2 ATP5PB IMPDH2 DNAJA2 HAL UQCRC1 IDH1 TPI1 RPL22L1 SHMT2 LMNA PPP1CB MDH2 ATP5PO SUPT16H HP1BP3 EIF6 CKB SRRM1 UGDH RPS23 CTSA VDAC2 SNRPB TCP1 DDX1 ETFA KRT14 RPL28 TXN PHB2 RPS15 XRCC6 LDHB PSMA4 HSPA5 BLTP2 STAU1 HSP90AA1 RPL3 G3BP2 ENO1 PNP SCGB1D2 EEF1A1 KRT72 ACTN4 SVIL ALDOA NME1 DPM1 ATP5F1B KRT5 PAWR GRN PPP1R12A H1-5 RPS19 RAN RPL19 A2ML1 RPL4 KRT10 KRT2 DLAT PSMB8 TPM4 RPS15A MAP4 CAPZA1 AHCY BPIFB1 SRP14 RPS7 TGM3 RBMX RPL24 ASPRV1 CLTB VTN C1orf35 PCM1 PGAM1 SYPL1 EIF4A1 HNRNPA1 LIMCH1 TUBA1A MYH9 ILF3 MYL12B PDIA3 RPS27 KRT6A HNRNPF POF1B ALOX12B RPS2 CAPZA2 FASN HSP90AB1 RPL26 DHX30 CALD1 PRSS1 RPL27A SLC25A5 GSS KRT9 EPPK1 PSMB1 DHX9 ANXA1 ZBTB10 RPS28 IGF2BP3 DSP HNRNPU CAPRIN1 KRT77 HSPB1 ERLIN2 H3-7 PPIA ATP5F1C KRT80 HSPA2 AHNAK NONO ACSL1 GNAI2 SKA2 NARS1 STRN EEF2 SSBP1 NACA TGM5 MYL6 FABP5 CPA4 KHDRBS1 HNRNPA2B1 EIF5AL1 KRT23 RPS26 KRT3 PGAM5 KRT6B WWP2 CAPZB ATAD3B LMO7 CLTC ANXA2 LYZ KRT85 H1-2 KRT71 NDUFB5 SRSF8 KPLCE LMNB1 PSMA6 PSMB5 H2BC18 CFL1 PIKFYVE RPS3 ALB KRT16 SERBP1 AP2A1 ANXA7 FLII PRKDC PIP KRT8 PRR4 RPL27 EEF1G RPL17 RPL36 LORICRIN RPS12 RPS14 BPIFA1 TUBB4B ACTG1 NUCLEOLIN YBX1 MYH14 RNASE7 TUBB3 RPL23A RPL29 G3BP1 TRIM4 HSPD1 RPS5 PCMT1 SLC25A11 ARF3 HMGB2 PRPF19 CTNNB1 DSC1 DMKN HBB RPL37A RPLP0 GPNMB H2AZ2 CTNNA1 PARP1 ADD1 DBT PLBD1 RPL7 RPL34 CTNND1 UBA52 RPL11 EIF2S2 RPL38 DDX21 SMTN CAT SERPINB6 PFN1 S100A8 TRIM28 RPS13 RPL13 RPS20 RPL8 KRT78 LARP1 MYL6B PTBP1 ADAR IMPA2 TPM1 PSMB6 RPL36A RPS16 PRDX1 RPS17 KRT27 EIF4E SERPINB3 RPL31 PHB1 H1-0 ATAD3A ATXN2L HNRNPA0 DDX6 CTSD H1-10 PTMA H1-4 LDHA ACTR2 RBBP4 DDAH2 CPNE3 S100A6 RPL18 RPS6 RPL7A DDX5 ARG1 KRT18 GBA1 GDPD3 S100A9 CLU KRT84 ATXN2 SLC25A3 DDX17 LCN1 FLG JCHAIN RPL35 KRT13 KRT19 HNRNPK ELAVL1 TUBB HNRNPD CLTA GNB1 CSTA ECM1 PABPC4 EPRS1 RPS9 MRPL11 MYO6 LSM12 KRT28 ARPC2 RPLP2 ETFB RPL18A AP2M1 RCC2 PSMA1 CCT2 MYO1D DCXR NPM1 RPS3A DNAJC16 RPN1 TMSB4X TALDO1 SNRPD2 HEXB RPL22 ALAD SFN AZGP1 AP2B1 S100A14 GGCT VCL PKM LACRT DSG1 RPA1 FARSA SFPQ ATP5F1A HNRNPC RPL23 NPEPPS HIC2 PSMA5 PCBP2 XPNPEP3 HSPA9 CCT3 HSPE1 ARGFX USP10 ANLN YWHAZ RTCB H2BC21 DDX3X PRB3 JUP RAB10 CDA PABPC1 MATR3 KRT34 SERPINB7 SYNCRIP CASP14 FLG2 KRT1 EIF4A3 TUFM IGLL5 RPS24 HNRNPH1 RPS11 PGK1 HSD17B4 TMPO YWHAQ PSMA7 ZG16B KRT31 MYO18A SRSF7 CST6 RPS18 SBSN TAF4 GAPDH GPBP1L1 KRT17 HSPA8 TPM3 GSDMA CAPN1 ARHGEF40 H2AC20 RPS8 FMR1 PCBP1 SRSF9 TMOD3 HNRNPL S100A16 ANKRA2 LTF RBM14 RPL14 NUCB2 KLK11 VGF RPL10A ASAH1 FLOT2 ALDH3A2 RPL6 C1QBP RPS10 FLNB PYGB RRBP1 KRT86 SERPINA12 DCD CANX SRSF6 UQCRC2 PARK7 TGM1 SDR9C7 GNAS HSP90B1 HRNR DLST NCCRP1
